Source: Rummagene, which extracts columns of genes from supplementary tables. Genes are given as human symbols even where the study used another organism, and not in the table's order.

Genes (16): IL18 CASP1 IL10 TRPA1 TSLP SCAF11 HRH4 CRLF2 AIM2 TRPV1 IL13RA2 NLRC4 NLRP3 GAPDH IL4R HRH1
Column: Table1.docx-0-Proteins

Paper: PMC11758165
